Gene lists read by software from the paper's tables and supplementary files (Rummagene). Names were converted to human gene symbols, whatever the organism studied; row order is not kept.

Genes (18): ERBB2 PIK3CG HNF1A RPS6KC1 ATM PIK3R2 TP53 KRAS RET FGFR1 IDH1 PTEN PIK3CA KIT ARID1A AKT1 PHLPP2 PIK3R1
Column: nihms958873.nxml--Concurrent_Mutations
Caption: cases. Neither of these gene mutations was associated with pattern of β-catenin protein immunolocalization (**Table 4**)  Incidence of concurrent mutations by distribution of % nuclear β-cateninAKT1ARID1AATMERBB2FGFR1HNF1AIDH1KITKRASPHLPP2PIK3CAPIK3CGPIK3R1PIK3R2PTENRETRPS6KC1TP53

Paper: PMC6168348
